Gene lists read by software from the paper's tables and supplementary files (Rummagene). Names were converted to human gene symbols, whatever the organism studied; row order is not kept.

Genes (17): ABCC2 ABCC3 ARNT CDKN1A CYP3A5 EGFR EPHX1 ERBB2 ERBB3 HIF1A IGF1R MET MVP PPARD RXRB SULT1E1 XPA
Column: ijms-20-03696.nxml--Mechanism
Caption: inactivation, DNA damage repair, cell cycle and cell death inhibition, and growth factor receptors (**Table 1**)  The genes expression profiling of multidrug resistant-related genes in MCF7_DoxR compared to the MCF7_DoxS parental cells analyzed by RT2 profiler PCR array. A standard 2-fold change was used as arbitrary cut-offUpregulated (≥2-folds)Drug effluxABCC2ABCC3MVPDrug inactivationCYP3A5AhRARNT1SULT1E1EPHX1Cell cycle and cell death inhibitionMETHIF1ACDKN1ARXRBIGF1RPPARDXPAGrowth factors receptors axesEGFRERBB2ERBB3MycDownregulated (≥2-folds)Apoptotic regulator

Paper: PMC6696135
